Paper: PMC3463527
Source: Rummagene, which extracts columns of genes from supplementary tables. Genes are given as human symbols even where the study used another organism, and not in the table's order.

Column: pone.0046091.s001.pdf-0-Gene_Name
Caption: proteins [12]. The final validation study used Version 2 (V2), which measures 1045 proteins (**Table S1**)  SOMAscan protein targets and MM biomarker candidates. (PDF)  Click here for additional data file
Genes (41): A2M, ABL1, ABL2, ACAN, ACE2, ACP1, ACP5, ACVR1B, ACVRL1, ACY1, ADAM12, ADAM9, ADAMTS1, ADAMTS13, ADAMTS15, ADAMTS4, ADAMTS5, ADCYAP1, ADIPOQ, ADSL, AFM, AGER, AGR2, AGRP, AGT, AHCY, AHSG, AIF1, AIMP1, AIP, AK1, AKR1A1, AKR7A2, AKT1, AKT3, ALB, ALCAM, ALDOA, ALPL, AMH, GRK2

Column: pone.0046091.s001.pdf-1-Gene_Name
Genes (42): AMN, ANG, ANGPT1, ANGPT2, ANGPTL3, ANGPTL4, ANXA1, ANXA2, APCS, APOA1, APOB, APOD, APOE, APP, AREG, ARG1, ARID3A, ARPP19, ARSA, ARSB, ARTN, ASAH2, ASGR1, ATP5F1B, AURKA, AURKB, AZU1, B2M, BAD, BCAM, BCAN, BCL2, BCL2A1, BCL2L1, BDNF, BGN, BID, BIRC3, BIRC5, BIRC7, BMP1, BMP10

Column: pone.0046091.s001.pdf-2-Gene_Name
Genes (31): BMP6, BMP7, BMPER, BMPR1A, BMPR2, BMX, BOC, BPI, BSG, BST1, BTK, C1QBP, C1QC, C1R, C1S, C2, C3, C5, C6, C7, C9, CA1, CA10, CA13, CA2, CA3, CA4, CA6, CA7, CA9, RTRAF

Column: pone.0046091.s001.pdf-3-Gene_Name
Genes (43): CADM1, CADM3, CAMK1, CAMK1D, CAMK2A, CAMK2B, CAMK2D, CAMKK1, CAPG, CASP2, CASP3, CAST, CAT, CBX5, CCDC80, CCL1, CCL13, CCL14, CCL15, CCL16, CCL17, CCL18, CCL19, CCL2, CCL20, CCL21, CCL22, CCL23, CCL24, CCL25, CCL27, CCL28, CCL3, CCL3L1, CCL4, CCL4L1, CCL5, CCL7, CCL8, CD109, CD163, CD207, CD209

Column: pone.0046091.s001.pdf-3-Protein_Target
Genes (25): CAMK1, CAMK1D, CAMK2A, CAMK2B, CAMK2D, CAPG, CBX5, CCDC80, CCL1, CCL13, CCL14, CCL15, CCL17, CCL19, CCL2, CCL20, CCL23, CCL25, CCL27, CCL28, CCL5, CCL7, CCL8, CD109, CD209

Column: pone.0046091.s001.pdf-4-Gene_Name
Genes (36): CD22, CD33, CD36, CD4, CD40LG, CD48, CD5L, CD70, CD80, CD84, CDC37, CDC42BPB, CDH1, CDH12, CDH2, CDH3, CDH5, CDH6, CDKN1B, CDNF, CDON, CEACAM5, CFB, CFC1, CFD, CFH, CFHR5, CFI, CFL1, CFP, CHEK1, CHEK2, CHI3L1, CHIT1, CHL1, CHRDL1

Column: pone.0046091.s001.pdf-5-Gene_Name
Genes (42): CHST15, CHST2, CHST6, CKB, CKM, CLEC11A, CLEC1B, CLEC4M, CLEC7A, CLIC1, CLU, CMA1, CMPK1, CNDP1, CNDP2, CNTF, CNTFR, CNTN1, CNTN2, CNTN4, CNTN5, COL18A1, COL23A1, COL8A1, COLEC11, COLEC12, COMMD7, COTL1, CPB2, CRISP3, CRK, CRLF2, CRP, CSF1, CSF1R, CSF2, CSF3, CSF3R, CSK, CSN1S1, CSNK2A1, CST1

Column: pone.0046091.s001.pdf-6-Gene_Name
Genes (43): CCN2, CST2, CST3, CST5, CST6, CST7, CTF1, CTLA4, CTSA, CTSB, CTSC, CTSD, CTSE, CTSG, CTSH, CTSS, CTSV, CTSZ, CX3CL1, CXCL1, CXCL10, CXCL11, CXCL12, CXCL13, CXCL16, CXCL2, CXCL3, CXCL5, CXCL6, CYCS, CYP3A4, DAPK2, DCN, DCTN2, DCTPP1, DDC, DDR1, DDR2, DDX19B, DHH, DIABLO, DKK1, DKK3

Column: pone.0046091.s001.pdf-7-Gene_Name
Genes (45): ADGRE2, DKK4, DKKL1, DLL4, DMP1, DNAJB1, DNAJC19, DPP7, DSC3, DSG1, DUSP3, DYNLL1, DYNLRB1, DYRK3, ECE1, ECM1, EDA, EDA2R, EDAR, EEF1B2, EFNA4, EFNA5, EFNB3, EGFR, EHMT2, EIF4A3, EIF4EBP2, EIF4G2, EIF4H, EIF5, EIF5A, ENG, ENPP7, ENTPD1, ENTPD3, ENTPD5, EPB41, EPHA1, EPHA2, EPHA3, EPHA5, EPHB4, EPO, EPOR, EPS15L1

Column: pone.0046091.s001.pdf-8-Gene_Name
Genes (37): ERAP1, ERBB2, ERBB3, ERBB4, EREG, ERP29, ESAM, ESD, ESM1, ESR1, ETHE1, F10, F11, F2, F3, F5, F7, F9, FABP3, FABP5, FAM107A, FAM107B, FAP, FASLG, FCAR, FCER2, FCGR1A, FCGR2A, FCGR2B, FCGR3B, FCN1, FCN2, FCN3, FCRL3, FER, FETUB, FGF1

Column: pone.0046091.s001.pdf-9-Gene_Name
Genes (40): FGF10, FGF12, FGF16, FGF17, FGF18, FGF19, FGF2, FGF20, FGF23, FGF4, FGF5, FGF6, FGF7, FGF8, FGF9, FGFR1, FGFR2, FGFR3, FGG, FGR, FLRT1, FLT3, FLT3LG, FLT4, FN1, FOLH1, FRZB, FSCN1, FST, FSTL3, FUT3, FUT5, FYN, GAPDH, GAS1, GCG, GDF11, GDF2, GDF5, VEGFD

Column: pone.0046091.s001.pdf-9-Protein_Target
Genes (25): FGF10, FGF16, FGF17, FGF18, FGF19, FGF20, FGF23, FGF4, FGF6, FGF7, FGF9, FGFR3, FGR, FLRT1, FOLH1, FRZB, FST, FSTL3, FUT5, FYN, GAS1, GDF11, GDF2, GDF5, VEGFD

Column: pone.0046091.s001.pdf-10-Gene_Name
Genes (44): ADGRG5, GDF9, GDI2, GDNF, GFAP, GFRA1, GFRA2, GFRA3, GHR, GNLY, GNS, GOT1, GP1BA, GP6, GPC2, GPC3, GPC5, GPI, GPRASP2, GPT, GRAP2, GREM1, GRN, GRP, GSK3A, GSK3B, GSN, GSTA3, GZMA, GZMB, GZMH, H2AZ1, HAAO, HAMP, HAPLN1, HAT1, HBEGF, HCK, HDAC8, HDGFL2, HGF, HGFAC, HJV, RACK1

Column: pone.0046091.s001.pdf-11-Gene_Name
Genes (41): H1-2, HIBADH, HINT1, HIPK3, HLA-DRB1, HMGB1, HMOX2, HNRNPAB, HNRNPK, HP, HPGD, HPX, HRG, HS6ST1, HSD17B1, HSD17B10, HSP90AA1, HSP90AB1, HSPA1A, HSPA8, HSPB1, HSPD1, HTRA2, IBSP, ICAM1, ICAM2, ICAM3, ICOS, IDE, IDS, IDUA, IFNA2, IFNG, IFNGR1, IGF1, IGF1R, IGF2R, IGFBP1, IGFBP2, IGFBP3, IGFBP4

Column: pone.0046091.s001.pdf-12-IGHG1_IGHG2
Genes (21): IGL, IL10, IL10RB, IL11, IL11RA, IL12RB1, IL12RB2, IL13, IL13RA1, IL15RA, IL16, IL17A, IL17B, IL17D, IL17F, IL17RA, IL17RC, IL17RD, IL18BP, IL18R1, IL18RAP

Column: pone.0046091.s001.pdf-15-IGHM_IGJ_IGK
Genes (29): IGL, IL10, IL10RB, IL11, IL11RA, IL12RB1, IL12RB2, IL13, IL13RA1, IL15RA, IL16, IL17A, IL17B, IL17D, IL17F, IL17RA, IL17RC, IL17RD, IL18BP, IL18R1, IL18RAP, IL19, IL1A, IL1B, IL1R1, IL1RAP, IL33R, IL36R, IL37

Column: pone.0046091.s001.pdf-16-Gene_Name
Genes (39): CXCL8, IFNL1, IFNL2, IL2, IL20, IL22, IL22RA1, IL24, IL25, IL27, IL2RA, IL2RG, IL3, IL31, IL34, IL3RA, IL4, IL4R, IL5, IL5RA, IL6, IL6R, IL6ST, IL7, IL7R, ING1, INHBA, INSR, ITIH4, JAK2, JAM2, JAM3, KDR, KIRREL3, KIT, KLK11, KLK12, KLK14, KLK3

Column: pone.0046091.s001.pdf-17-KNG1
Genes (16): KNG1, KPNA2, KPNB1, KYNU, L1CAM, LAMC1, LAYN, LBP, LCK, LCMT1, LCN2, LCORL, LDHB, LEP, LGALS2, LGALS3

Column: pone.0046091.s001.pdf-20-Gene_Name
Genes (43): LTA4H, LTBR, LTF, LY86, LY9, LYN, LYVE1, LYZ, MAP2K1, MAP2K2, MAP2K4, MAPK1, MAPK11, MAPK12, MAPK13, MAPK14, MAPK3, MAPK8, MAPKAPK2, MAPKAPK3, MAPT, MASP1, MATK, MATN2, MATN3, MB, MBD4, MBL2, MCM2, MDH1, MDK, MDM2, MED1, MEPE, MET, METAP1, METAP2, MFGE8, MFRP, MIA, MICA, MMEL1, MMP1

Column: pone.0046091.s001.pdf-20-Protein_Target
Genes (24): LY86, LY9, LYN, LYVE1, MAP2K1, MAPK1, MAPK14, MAPK3, MAPKAPK3, MASP1, MATK, MATN2, MATN3, MBD4, MBL2, MCM2, MDM2, MEPE, METAP1, MFGE8, MFRP, MIA, MICA, MMEL1

Column: pone.0046091.s001.pdf-21-Gene_Name
Genes (42): KAT6A, MMP10, MMP12, MMP13, MMP14, MMP2, MMP3, MMP7, MMP8, MMP9, MPL, MPO, MRC1, MRC2, MSLN, MSN, MSR1, MST1, MST1R, MYL2, NAAA, NACA, NAGK, NAMPT, NANOG, NAPA, NBL1, NCAM1, NCK1, NCR2, NCR3, NGF, NID1, NID2, NME1, NME2, NOG, NPPB, NR3C1, NRG1, NRP1, NSFL1C

Column: pone.0046091.s001.pdf-22-Gene_Name
Genes (43): NTF3, NTF4, NTN4, NTRK1, NTRK2, NTRK3, NUDCD3, NXPH1, OCIAD1, OLFM4, OLR1, OPCML, OSM, OTUB1, PA2G4, PAFAH1B2, PAK3, PAK5, PAK6, PAPPA, PCNA, PCSK7, PDCD1LG2, PDGFA, PDGFB, PDGFC, PDGFRB, PDIA3, PDPK1, PDXP, PEBP1, PECAM1, PES1, PEX5, PF4, PFDN5, PGAM1, PGD, PGF, PGK1, PGLYRP1, PI3, PIGR

Column: pone.0046091.s001.pdf-23-Gene_Name
Genes (39): PIK3CG, PKM, PLA2G10, PLA2G1B, PLA2G2A, PLA2G2E, PLA2G5, PLA2G7, PLAT, PLAU, PLAUR, PLCG1, PLG, PLK1, PLXNC1, POMC, PON1, POR, PPA1, PPBP, PPIA, PPIB, PPP1R1B, PPP3R1, PPY, PRDX1, PRDX2, PRDX5, PRDX6, PRKACA, PRKCA, PRKCB, PRKCD, PRKCG, PRKCI, PRKCQ, PRKCZ, PRL, PROC

Column: pone.0046091.s001.pdf-24-Gene_Name
Genes (44): PROC, PROK1, PROS1, PRSS1, PRSS2, PRSS22, PRSS27, PRSS3, PRTN3, PSMA1, PSMA2, PSMA6, PSMD7, PSME1, PSPN, PTEN, PTGS2, PTH, PTHLH, PTK2, PTK6, PTN, PTPN1, PTPN11, PTPN2, PTPN6, PYY, RAC1, RAD51, RAN, RARRES2, RASA1, RB1, RBM39, RBP4, RELT, REN, RET, RETN, RGMA, RGMB, ROR1, RPS27A, TMPRSS15

Column: pone.0046091.s001.pdf-24-Protein_Target
Genes (23): PROK1, PRSS3, PSME1, PTGS2, PTH, PTK2, PTK6, PTN, PTPN2, PTPN6, PYY, RAC1, RAD51, RAN, RARRES2, RASA1, RBM39, RELT, RET, RETN, RGMA, RGMB, ROR1

Column: pone.0046091.s001.pdf-25-Gene_Name
Genes (45): RPS27A, RPS3, RPS3A, RPS6KA3, RPS6KA5, RPS7, RSPO2, RUNX2, S100A12, S100A7, SAA1, SBDS, SCT, SELE, SELL, SELP, SEMA3A, SERPINA1, SERPINA3, SERPINA4, SERPINA5, SERPINA6, SERPINA7, SERPINC1, SERPIND1, SERPINE1, SERPINE2, SERPINF2, SERPING1, SETD7, SEZ6L2, SFRP1, SFTPD, SGTA, SH2D1A, SHH, SIGLEC1, SIGLEC6, SIGLEC7, SIGLEC9, SIRT2, SKP1, SLITRK1, SLITRK5, SLPI

Column: pone.0046091.s001.pdf-26-Gene_Name
Genes (44): CRIPTO, SMPDL3A, SNRPF, SNX4, SOD1, SOD2, SORCS2, SPARC, SPARCL1, SPHK1, SPHK2, SPINT1, SPINT2, SPOCK1, SPOCK2, SPON1, SPTAN1, SRC, SSRP1, SST, STAB2, STC1, STIP1, STK16, STX1A, SYNCRIP, TACSTD2, TBK1, TBP, TEC, TEK, TF, TFF3, TFPI, TG, TGFB1, TGFB2, TGFB3, TGFBI, TGFBR3, TGM3, THBS1, THBS2, THBS4

Column: pone.0046091.s001.pdf-27-Gene_Name
Genes (45): THPO, TIE1, TIMP1, TIMP2, TIMP3, TK1, TKT, TLR2, TLR4, TNC, TNF, TNFAIP6, TNFRSF10A, TNFRSF10D, TNFRSF13B, TNFRSF13C, TNFRSF17, TNFRSF1A, TNFRSF1B, TNFRSF4, TNFRSF8, TNFRSF9, TNFSF11, TNFSF12, TNFSF13, TNFSF13B, TNFSF15, TNFSF18, TNFSF4, TNFSF8, TNFSF9, TNNI3, TOP1, TPI1, TPM1, TPM2, TPO, TPSB2, TPSG1, TPT1, TSLP, TXNDC12, TYMS, TYRO3, UBE2I

Column: pone.0046091.s001.pdf-28-Gene_Name
Genes (28): CCN4, CCN6, UBE2L3, UBE2N, UFC1, UFM1, ULBP1, ULBP2, ULBP3, VCAM1, VEGFA, VEGFC, VIP, VTA1, VWF, WFDC2, WFIKKN2, WIF1, WNK3, WNT7A, XCL1, XPNPEP1, XRCC6, YES1, YWHAG, YWHAH, YWHAZ, ZAP70

Column: pone.0046091.pdf-4-Gene_Name
Genes (12): APOA1, C9, CCL23, CXCL13, F9, FCN2, FN1, ICAM2, KIT, MDK, SERPINA4, TNFRSF8
